Gene lists read by software from the paper's tables and supplementary files (Rummagene). Names were converted to human gene symbols, whatever the organism studied; row order is not kept.

Genes (16): ATM, BARD1, BRAF, BRCA1, BRCA2, CDKN2A, CHEK2, FANCL, FGF3, GNAS, KRAS, MUTYH, MYC, PALB2, SMAD4, TP53
Column: main.nxml-Table_3-Molecular_alterations_N_56_a

Genes (36): AKT1, ALK, ATM, BRAF, BRIP1, CDH1, CDKN2A, CTNNB1, EPCAM, ESR1, FANCL, FGFR3, GNA11, GNAQ, H3-3A, H3C2, HRAS, IDH1, IDH2, KIT, KRAS, MAP2K1, MET, NRAS, PALB2, PDGFRA, PIK3CA, PMS2, POLE, PPP2R2A, PTEN, RAD51, RET, ROS1, STK11, TP53
Column: mmc1.docx-0-Genes_analysed_n

Genes (8): ALK, BRAF, BRCA1, EGFR, MET, NRG1, RET, ROS1
Column: mmc1.docx-1-Genes_analysed_n

Paper: PMC12836571
